Paper: PMC13543439
Gene lists read by software from the paper's tables and supplementary files (Rummagene). Names were converted to human gene symbols, whatever the organism studied; row order is not kept.

Column: 40168_2026_2473_MOESM7_ESM.xlsx-DE_March_RvsNR_Metazoa-Unnamed_13
Genes (38): DGKE DHX37 DMBT1 DMXL1 EIF2A ERCC2 ETNK1 FGFR3 FHOD3 GATA1 GGH HM13 HSPA9 JAK1 MCAT MYO3B MYO7A NOM1 NPRL2 PARP1 PDX1 POLR2A PPP4R3A PSMD3 RFC1 RNF41 SCRIB SLC30A2 SPRY3 STX5 TAPT1 TDRD9 THSD4 TPP1 UBC UBE2S WDR26 ZZEF1

Column: 40168_2026_2473_MOESM7_ESM.xlsx-DE_May_MALvsFEM_Met-Unnamed_15
Genes (95): ALDH7A1 ATP6V0C BSCL2 CCL16 DGKD DHX38 DHX9 DPYS DRC7 DYNC1H1 EEF1A1 EGFR EPDR1 EPHA1 EXO1 FAT4 FCGBP FN1 FOXN4 FTCD GCH1 H1-0 HMCN1 HUWE1 HYDIN IFT80 IGF2R JAK1 KIF23 LBP LCA5 LIN54 LMNA LRP4 LRRC9 MACF1 MCM3 MED7 MELK MOK MVP MYG1 MYLIP NELL2 NEMF NFE2 NUBP2 PABPC1 PARP4 PDE5A PITX2 PPM1A PROM1 PTEN PTPRQ PTPRS PWP2 RAB9A RCC1 RECK RIF1 RMDN3 RMI1 RNF41 SACS SETX SEZ6 SLC24A1 SPAG1 SPCS2 SUN1 SVEP1 TAPT1 TEX14 THSD4 TMC3 TPPP2 TRAF4 TRAF5 TRIP12 TSSK1B TSSK2 TTLL4 UBE3A UBR4 USP9X VAC14 VPS16 WDR19 WDR45 WDR59 WDR87 XDH ZGLP1 ZZEF1

Column: 40168_2026_2473_MOESM7_ESM.xlsx-DE_June_FemvsNR_Metazoa-Unnamed_13
Genes (69): DLG5 DMBT1 DOT1L DRG1 EDC4 EPHA1 FANCM FAT4 FNBP4 FNIP1 FREM2 GATA1 GCSH HBS1L HELLS HERC4 HUWE1 IGF2R JAG1 LAMA1 LAMB1 LAMP1 MCCC1 MOCS1 MOXD1 MTM1 NOM1 NOP2 NUCB2 PARG PCDH9 PCF11 PCNT PDLIM7 PGBD4 PIAS2 PICK1 PIN4 PINK1 PITX2 PMS2 PRDX6 PSMD8 PTPRQ PTPRS RBCK1 RECK RFC5 RGS22 RNF31 SACS SCRIB SESN1 SNED1 SQOR SVEP1 SZT2 TAB1 TEP1 TEX14 TNS3 TPR TRAF2 TRAF5 TSC1 UBE2S WDR81 XPO1 ZNFX1
